Source: Rummagene, which extracts columns of genes from supplementary tables. Genes are given as human symbols even where the study used another organism, and not in the table's order.

Genes (17): ADGRA2, AKAP8L, CCND3, DCAF7, DENND6B, GAGE12B, GAGE12C, GNG10, HSD17B3, KIF1A, MRPL9, PAX5, PLD2, RCN3, TEN1, TOGARAM2, ZMYM1
Column: 41065_2021_Article_174.nxml--mRNA_symbol
Caption: identified and the heat map was used to visualize the different expression values (Fig. **2**)  The information of top 10 up and down regulation DEmRNAs in GES39055PAX5FAM179ATEN1HSD17B3LOC648148DCAF7MRPL9GAGE12CGNG10GAGE12BFLJ42957RCN3ZMYM1PLD2FLJ36070KIF1AGPR124CCND3FAM116BAKAP8L

Paper: PMC7887822
